Paper: PMC10734148
Gene lists read by software from the paper's tables and supplementary files (Rummagene). Names were converted to human gene symbols, whatever the organism studied; row order is not kept.

Column: 12967_2023_4806_MOESM2_ESM.xlsx-Additional_table_2-Gene
Caption: the Cancer Registry at the National Board of Health and Welfare, respectively (Additional file **2**)  Additional file 2: Table S1. Patient and clinico-pathological characteristics of the cohort used for creating patient-derived scaffold cultures with MCF7 or MDA-MB-231. Table S2. Primer list. Table S3. P-values of the Pearson correlation analyses between the drug fingerprints for each gene in the individual MCF7 PDSs treated with 5-FU and plotted Fig. 3C. Table S4. P-values of the Pearson correlation analyses between the drug fingerprints for each gene in the individual MCF7 PDSs treated with DOX and plotted in Fig. 3D. Table S5. P-values of the Pearson correlation analyses between the drug fingerprints for each gene in the individual MCF7 PDSs 5-FU versus DOX and plotted in Fig. 3E. Table S6. Median values and P-values of Mann–Whitney U comparison between gene expression in MCF7 patient-derived scaffolds and clinical parameters. Table S7. Univariate and multivariable cox-regression analyses of gene expression data from MCF7 cells grown in the patient-derived scaffolds following treatment with 5-fluorouracil or doxorubicin. Table S8. Log-rank tests of the Kaplan–Meier plots illustrating disease free survival in patient-derived scaffolds cultured with MCF7 and treated with 5-fluorouracil and doxorubicin. Table S9. P-values the Pearson correlation analyses between the drug fingerprints for each gene in the individual MDA-MB-231 PDSs 5-FU versus DOX and plotted in Fig. 5B. Table S10. P-values of the Pearson correlation analyses between the MCF7 and MDA-MB-231 drug fingerprints for each gene in the individual PDSs treated with 5-FU (top) or DOX (bottom) and plotted in Fig. S6C. Table S11. Median values and P-values of Mann–Whitney U comparison between gene expression in MDA-MB-231 patient-derived scaffolds and clinical parameters. Table S12. Univariate and multivariable cox-regression analyses in patient-derived scaffolds cultured with MDA-MB-231 following treatment with 5-fluorouracil and doxorubicin. Table S13. Table with P-values from log-rank tests of the Kaplan Meier plots illustrating disease-free survival in patient-derived scaffolds cultured with MDA-MB-231 and treated with 5-fluorouracil and doxorubicin
Genes (27): ABCG2, ALDH1A3, CASP9, CCNA2, CCNB2, CD24, CD44, CDH2, EIF1, EPCAM, ERBB2, ESR1, FOSL1, GAPDH, LGALS3, MKI67, MYH9, NANOG, POU5F1, RPS10, RPS26, SNAI1, SNAI2, SOX2, TWIST1, VIM, YWHAZ

Column: 12967_2023_4806_MOESM2_ESM.xlsx-Additional_table_2-Ensembl_Gene_ID
Genes (22): ABCG2, ALDH1A3, CCNA2, CD24, CD44, CDH2, EIF1, EPCAM, FOSL1, GAPDH, LGALS3, MKI67, MYH9, NANOG, POU5F1, RPS10, RPS26, SNAI1, SNAI2, SOX2, VIM, YWHAZ

Column: 12967_2023_4806_MOESM2_ESM.xlsx-Additional_table_3-Unnamed_1; 12967_2023_4806_MOESM2_ESM.xlsx-Additional_table_4-Unnamed_1; 12967_2023_4806_MOESM2_ESM.xlsx-Additional_table_5-Unnamed_1
Genes (22): ABCG2, ALDH1A3, CASP9, CCNA2, CCNB2, CD24, CD44, CDH2, EPCAM, ERBB2, ESR1, FOSL1, LGALS3, MKI67, MYH9, NANOG, POU5F1, SNAI1, SNAI2, SOX2, TWIST1, VIM

Column: 12967_2023_4806_MOESM2_ESM.xlsx-Additional_table_7-Unnamed_0
Genes (21): ABCG2, ALDH1A3, CASP9, CCNA2, CCNB2, CD24, CD44, CDH2, EPCAM, ERBB2, ESR1, FOSL1, LGALS3, MKI67, MYH9, NANOG, POU5F1, SNAI1, SNAI2, SOX2, VIM

Column: 12967_2023_4806_MOESM2_ESM.xlsx-Additional_table_8-Unnamed_0
Genes (20): ABCG2, ALDH1A3, CASP9, CCNA2, CCNB2, CD24, CD44, CDH2, EPCAM, ERBB2, ESR1, FOSL1, LGALS3, MKI67, MYH9, NANOG, POU5F1, SNAI2, SOX2, VIM

Column: 12967_2023_4806_MOESM2_ESM.xlsx-Additional_table_9-MDA-MB-231_5-fluorouracil; 12967_2023_4806_MOESM2_ESM.xlsx-Additional_table_10-Unnamed_1
Genes (19): ABCG2, ALDH1A3, CASP9, CCNA2, CCNB2, CD24, CD44, EPCAM, ERBB2, FOSL1, LGALS3, MKI67, MYH9, NANOG, POU5F1, SNAI1, SNAI2, SOX2, VIM

Column: 12967_2023_4806_MOESM2_ESM.xlsx-Additional_table_12-Unnamed_0; 12967_2023_4806_MOESM2_ESM.xlsx-Additional_table_13-Unnamed_0
Genes (21): ABCG2, ALDH1A3, CASP3, CASP9, CCNA2, CCNB2, CD24, CD44, EPCAM, ERBB2, ETV1, FOSL1, LGALS3, MKI67, MYH9, NANOG, POU5F1, SNAI1, SNAI2, SOX2, VIM
